Source: Rummagene, which extracts columns of genes from supplementary tables. Genes are given as human symbols even where the study used another organism, and not in the table's order.

Genes (10): C3, CD68, CD86, DLG4, IL10, IL4, IL6, MRC1, SYN1, SYP
Column: 12916_2022_2705_MOESM1_ESM.docx-0-Additional_file_1_Table_S1_Primers_of_RT-PCR
Caption: Following the manufacturer’s instructions, an EntiLink™ **1**  Additional file 1:. Table. S1: Primers of RT-PCR

Paper: PMC9814183
